Source: Rummagene, which extracts columns of genes from supplementary tables. Genes are given as human symbols even where the study used another organism, and not in the table's order.

Genes (1137): ETS2, MACC1, XCL1, MT-ND5, PLPP5, CD3G, TEX9, SLC25A39, HBQ1, PLXNB2, LRMDA, RFX2, ALDH2, PTTG1, KIR2DL3, FNIP2, CHSY3, EPHX4, RGS18, EAF2, JAML, ARID5B, CLEC12A, PNOC, IL7, SAMD3, ID2, PLK1, ARHGAP24, IL12RB2, RASGEF1B, PID1, KCNK7, TIAM1, CD86, APMAP, WDFY4, MT1E, CLEC7A, PATJ, FANK1, CPNE8, PKIG, ZNF385A, LRRK2, TBXAS1, LIMCH1, SPOCK3, CPM, PGRMC1, TLR4, NAPSA, HERC5, LRRC4C, CMTM5, IGF2BP2, KHDRBS2, SPTLC2, TMEM156, CD200, DAB1, SORT1, PIP5K1B, SPIB, ASGR1, DPYD, PTMS, CD8B, ITGA9, ATF3, NEGR1, DENND5B, RGS13, MYO1F, OSBP2, HLA-DQA2, ARRB1, ZC3H12B, THBS1, ITM2A, ADGRA3, MYADM, LMO2, RCAN3, RASD1, UBE2R2, EGR2, CDHR4, TIMP1, CD8A, RASSF4, TTYH3, SYCP2L, TF, FYB1, ZNF704, CAMK1, CYSLTR1, HLA-DRB5, GLT1D1, NR4A1, CKAP2L, EOMES, OSCAR, DPYSL2, ETS1, UBE2C, FMN1, PRAG1, BRIP1, MEIS2, TNFSF13B, PGD, CDKN1C, CCL4L2, TYROBP, DLGAP1, ANK2, CD22, QPCT, ADGRG3, YES1, TAFA1, HELLS, SASH1, TKT, PTAFR, HVCN1, DLEU7, TRPA1, RNF157, ADA2, KCNK6, PCDH9, IL2RB, AIF1, RCOR1, BST1, CARD11, BACH1, JUNB, NRGN, ZNF106, NPHS1, SLC25A5, MS4A4E, MCM7, GZMK, COL19A1, SAMD4A, PECAM1, ALCAM, GNG11, NEXN, UST, FCRL1, CTSL, PTCRA, RNF144B, ACVR2A, SIRPB1, CCDC88A, GPM6A, SERINC5, NR4A2, LY86, HDAC9, BCL11A, FRMD3, NCALD, BACE2, TYMP, GEN1, MBOAT2, NFATC1, MYO3B, ROR1, NCF1, CTSS, TAGLN2, ESM1, UBE2E2, CDCA8, SNX10, PTK2, NAMPT, DNAJC5B, RBFOX3, NCAM1, DENND5A, EBF1, IL2RA, PLBD1, S100Z, OTOF, ZFP36, IFIT3, CES1, S100A10, BAZ2B, IFNGR2, TUBA1A, SYNGR1, UTS2, SLC24A4, CD28, IRF4, LYST, TNFAIP2, LCN8, SIGLEC10, SPEF1, GALNT14, COTL1, DYSF, JUN, PPM1E, GSTO1, ZNF98, ARHGAP15, SEC14L3, LCN2, ADAM28, MCM4, TTC38, APP, KLRB1, PTGER3, TUBB1, CDC6, ALOX5AP, NAALADL2, FGR, IRF8, SETBP1, GPR155, CXXC5, NPW, JARID2, NOSIP, DISC1, PPP1R36, SPC25, CREB5, GSTP1, ETV6, CD302, RNASET2, RORB, LDHA, IFIT1, SAMD12, SEC11C, DDIT4L, DRD3, TENT5C, CD14, CDC42BPA, CYP1B1, ZP3, GRN, S1PR5, SMC6, IFNG, IFIT2, LYZ, MB21D2, CENPE, MAP3K8, NMUR1, SLC2A3, SLC14A1, TPX2, MAPKAPK3, CACNA1B, GPC4, MYO1E, P2RX1, EBF3, RASGRF2, NAAA, GINS2, BLVRB, ALOX5, CSTA, RANBP17, TROAP, ITM2C, PYCARD, BCL6, MICAL2, HACD1, KLF6, ZMAT4, PELI1, COL6A2, CD36, TBC1D9, DNAJB1, NCAPG2, CSF2RA, BANK1, CD52, LTA4H, TRIB1, CD72, SELL, HAVCR2, AIRE, MCTP2, PDE7B, NT5C3A, RFX4, SPECC1, IL22RA1, E2F5, PTPRCAP, KIFC1, AFF3, S100A11, ACOT6, SESN3, ESR1, HBG2, HMMR, GALNTL6, KRT86, SECTM1, HMGB3, SYT1, FUT7, CSGALNACT1, SLC16A12, BAALC, PSAP, HEY2, SOX4, CDCA5, S100B, PPP1R15A, LDLRAD4, STAT4, XCL2, LDHB, B3GNT7, LGALSL, XCR1, SRGN, MARCO, TM4SF19, ISG15, EPB41L2, VMO1, PDE4D, IRF1, RGS1, SULF2, CD69, FCRL2, EVI5, SULT1A1, SMIM24, CDCA7, SLC13A4, PKHD1L1, AOAH, DNM3, DLG2, NFIA, MS4A4A, ATP11A, MEF2C, CLU, LDB2, HLA-DRA, LILRB3, VAMP5, PTPRR, CD19, RAC1, TRAT1, YWHAH, NLGN4X, RNF130, CXCR3, MT-CYB, ITGA2B, RTKN2, RBPJ, PLEKHG1, ZFHX3, MCEMP1, RASSF2, CLIC2, CEP112, FBP1, ANPEP, MEIKIN, CREG1, NPC2, MGAM, CUX2, TNFRSF13C, MAP7D2, ME1, PLXDC2, WWC2, TOX, FKBP11, CD3D, SAT1, FANCC, UBE2D1, GLCCI1, ZWINT, FCGRT, ZMIZ1, HIP1, CD160, MCL1, SCLT1, IFI27, RUFY1, EPSTI1, SLC11A1, RSPO2, LST1, CHST15, RPS20, EEF1G, MYC, RAB27B, CST3, ASCL2, FOXP1, BEX3, KIRREL3, SAXO2, CPNE5, MBOAT7, PLEKHO1, SDK1, ERICH3, NPR3, RUSC2, BIRC5, GLRA3, GZMH, MYOM2, FOXD1, CLNK, LIMS1, KNL1, C1QB, MAML3, CTSH, LARGE1, CDA, S100A8, SYT16, ARHGAP42, CDC42EP3, CDC20, LACTB, C19orf84, CTSB, PRKCE, DTNA, SELENOP, RILPL2, CISH, LYAR, PROM2, RGS2, TIGIT, SDK2, SLC40A1, STX7, CHST2, NFE2, MAP2, ARMC7, HMGB2, CHAD, CLCN4, CATSPER1, GLUL, PLAUR, MCM2, CENPF, MPIG6B, TNFRSF21, JAM3, PRSS57, GADD45B, NUF2, KCNK10, ABTB2, CD300E, PRICKLE1, EVI2A, SAMHD1, HMGA1, SLC2A9, CTTN, OSBPL11, TBX1, IFI30, C12orf75, MAD2L1, OSBPL10, DUSP2, BLNK, AHR, CD93, NFKBIA, ST8SIA1, SLC43A2, UBE2J1, SMCO4, FNDC3B, CTSD, CORO1C, PRDX1, TKTL1, CKB, PCBP3, PDE3A, PLAAT2, SH3BP2, TOX2, CCR7, MYBL1, KLRC2, MGST1, EGR1, DNMBP, SIPA1L3, CHODL, TPRG1, TCERG1L, MATK, ADGRE2, SIGLEC7, RALGPS2, PLAC8, NCOR2, PHACTR2, TMEM176A, DAB2, INSR, CADM1, CCR2, CYFIP1, GHSR, WWOX, LAYN, SNCA, FILIP1L, RBFOX2, KIFC3, ETV5, IL13RA1, PRKAR2B, STXBP2, PTPRS, AURKA, FRMD4B, PDGFD, GAB2, TCF4, LPCAT2, DUSP1, CDC25C, DIAPH3, GADD45G, PLCL1, RNASEK, CHN1, ILDR2, ANTXR2, SLC25A6, HLA-DRB1, NEIL1, TK1, CSF3R, NETO1, GPBAR1, PALD1, PCNA, ADGRB3, CYTL1, TLE1, HSPD1, TBX21, TUBA1B, MAP3K7CL, ITSN1, CDT1, TMTC2, NAIP, JCHAIN, TPTE2, SYTL2, CCNG2, ADAMTS17, HIF1A, CCL3, LRP1, KLF10, PTPRM, ZMYND10, ZNRF3, TUBB, MGAT4C, C1orf54, BTG2, CLDN4, CCL4, PLXNC1, TNFRSF18, GABARAP, CSF1R, CEP78, PCYT1B, ACTN1, IMMP2L, ZNF683, GADD45A, CKAP4, TEX48, FABP5, IER2, STIL, FCRL6, TMEM40, DSE, TNNT1, TUBB4B, NME1, RBBP8, RAB31, AREG, SLC6A13, APOBEC3A, GIMAP7, GZMM, TIMP2, RPS4Y1, FMNL2, DEPDC1B, FCGR3B, KIF11, CSTB, AP1S2, CXCR4, TPD52, S100A12, JSRP1, L3MBTL4, ACSM3, SNX22, CYBB, IGFBP7, DERL3, SLC4A4, ABLIM1, PLXNA4, CARD16, SUGCT, C9orf152, GAB1, HLA-DOB, MX1, SPI1, KLHL4, KYNU, CD4, CPA6, IL6R, TNFAIP6, DDIT4, TGFBI, IL1B, MOB3B, FHIT, SYTL3, ACP5, RXRA, SGO1, DOCK3, SLC7A7, MELK, MYBL2, CRISPLD2, JAZF1, MTSS1, SMC2, RAMP1, CNTNAP2, PILRA, CRIP2, BCAS1, HBZ, ICOS, APOO, FOSB, FAM110C, SLC8A1, GNS, CEBPB, PTGDS, CX3CR1, CSNK2A3, TXK, PPM1F, MGLL, CLEC10A, LRRC26, DHFR, MT-ND2, LYN, AKR1C3, TP63, ALAS2, RHOB, KIF13A, CD70, CALHM6, PRKD1, DTHD1, LEF1, RBM47, SERPINF1, CACNB4, ACY3, ZFAT, CLVS1, SLC25A37, FN1, RPS29, BASP1, ID1, ABCA1, KLRF1, RAB11FIP1, CRTAP, CCBE1, LILRB2, TAFA2, CA1, GNG7, HLA-DQB1, CXCR6, SVIL, SHTN1, APOD, ATG7, FGD1, GAS7, RORA, RANBP1, PPP1R14B, ANKRD7, SUB1, DPH6, DUSP4, HNMT, BRI3, AIM2, NCR1, ZFP36L1, IFI44L, CTSG, SPARC, TYMS, ANXA2, RRM2, CD74, ZNF804A, LINGO2, COCH, PTPRG, CXCL2, MACROD2, CPED1, CCNB1, PDZK1IP1, ZNF80, NCOA4, CKS1B, TNFRSF4, C8G, TREML1, CRIP1, RAD51AP1, PAWR, MAP3K20, EPS8, CD83, FGL2, NYAP2, DNAH8, LAP3, FCRL5, PTPRE, NCAM2, VSIR, CCR9, CMC1, ARMH1, POLQ, SHCBP1, PRAM1, SLC31A2, RPL22L1, MPP1, SH3RF2, GAPT, ITGAM, JAK2, CD79A, CENPW, KDM1B, ENKUR, FXYD2, CD27, APBA1, BMP6, THEMIS, SH3RF3, DAPP1, ZYX, VSTM2B, SLCO4C1, PDLIM1, ISG20, FOLR3, KIR3DL2, SMIM5, L1TD1, GBP1, IRF7, NPIPB6, P2RY13, IFI6, PCSK5, DOCK5, TRPS1, IER3, DUSP6, CKS2, JUND, STPG2, ICAM1, IRS2, PCSK1N, SNX8, NFKBIZ, ARHGEF40, CAMK2D, CHI3L2, PPP1R9A, PCLAF, TRIM58, MAP3K1, LRTM3, CPVL, TTN, KLRG1, SAMSN1, DKK2, HRH2, SLC44A1, NOTCH2, TCF7, GRIP1, KIR2DL1, ABCA6, IRAK3, KCTD12, LRRN2, MXD1, CLMN, TSPAN13, PRKCH, VCAN, NOVA1, CD79B, AGAP1, KAZN, RTN3, POU2F2, C1QA, NEXMIF, CTLA4, PPA1, SLC22A15, LRRFIP1, ORC6, SYNM, RGCC, PGM5, RHOC, PRDM16, CCDC50, E2F1, SGCD, EDA, LAG3, CRTAM, CDKN1A, MYL9, CTSZ, KLRC1, MMD, CDC45, AK5, HBB, TMTC1, BUB1, FGD2, CAMK4, MPEG1, MMRN2, MT-ND4L, RUBCNL, FRY, GRIK4, PRKN, FCRL3, SLC4A10, NCS1, TALDO1, MT-ATP6, DMXL2, BIK, HIPK4, HEMGN, CCNA2, CFD, MRC1, ZNF331, LYL1, SPTSSB, CMTM8, CD33, SH2D2A, PKM, TMEM163, PYHIN1, AQP10, UBE2T, NCR3, APLP2, CTBP2, MSR1, TSPO, FKBP1A, SLC1A7, LAIR2, NELL2, KIF15, EPHB1, GNG4, HLA-DMB, NIBAN3, GREM2, CD68, PF4, KLF4, A2M, TXN, MS4A6A, BICC1, TNFSF10, UBE2S, CPPED1, GCA, UHRF1, HTR7, RPL23, SCIMP, PADI4, SMC4, F5, IL7R, WDR93, TBL1X, MZB1, FPR1, RIMKLA, RIN2, IL18RAP, PDE4B, TREM1, P2RY14, ARID3A, LCP1, PCDHGB6, FCER1G, FRMPD3, CLIC3, PASK, STMN1, DENND1A, PTGDR, FOS, AGBL4, CAPG, BOK, BCL2A1, CD55, CD44, ST18, CENPP, DST, PAK1, EIF5AL1, AKAP6, ARHGEF28, TNFAIP3, PARD3B, ARHGAP26, PIF1, PLPP3, KIR3DL1, EPB41L4A, KLRC4, KIF2C, ARSJ, GTSE1, FLVCR2, PELI2, ARPC1B, TSHZ2, LGALS9, IFITM3, CENPU, SORBS2, DMD, COL4A3, ANXA1, MAF, SYK, GP9, GLDC, CENPA, PAX5, MSANTD1, KIR2DL4, CD40, CAVIN2, SNED1, STX11, C1orf21, PHEX, NRXN1, CCSER1, PMAIP1, PPBP, ROR2, NUSAP1, AQP3, MT2A, ADAM12, LTB, SOX5, COXFA4L3, SKA1, MS4A1, SRGAP1, DSCC1, S100P, GPR183, POU2AF1, HSPA5, PAM, MAL, QKI, IL17C, INPP5A, PBX1, DGKG, DAAM1, CEBPD, EPHB6, RGS10, CTNND1, PLSCR1, ZFAND5, HMGN2, IKZF2, BCL7A, NRIP1, PRELID1, DTL, HMOX1, ASAP1, FLT3, C19orf38, SOCS3, NLRP3, NTNG1, ADAM19, C9orf72, FCN1, GLI3, CCR1, CD38, CNFN, CD96, MAP1A, SH2D1B, ANXA3, KLRC3, MERTK, HERPUD1, CCNE1, TMEM170B, MCTP1, TPM2, ACRBP, C1orf162, MCC, MT-ND4, STRBP, SGK1, DUT, MAML2, ASAH1, PEG10, DOCK4, HLA-DMA, MED12L, CLSPN, BLK
Column: mmc3.xlsx-13-CD16NKcells_vsNotSCs-Unnamed_1

Genes (1142): FRMD4B, CYFIP1, RASGEF1B, CTSG, RXRA, CNFN, TPX2, DUSP1, PLEKHG1, BLK, ZSWIM6, CPNE8, XCR1, PELI2, LST1, TBC1D8, FN1, CDA, PADI4, SNCA, CDC45, TRIM58, CXCR6, CATSPER1, HPGD, WWC2, THEMIS, PLAAT2, MERTK, SFTPB, SKA3, TPM2, DAB1, SLC8A1, IFIT1, SPIB, PALD1, CD72, AK5, SMC6, ZEB2, CACNB4, DMD, ZNRF3, HIP1, PZP, CCDC50, NME1, MAML2, SLCO3A1, IL13RA1, PECAM1, TMEM176A, YES1, COXFA4L3, FCGRT, ARHGAP42, ZFP36L2, PNOC, TSHR, ARL4C, AURKA, AIF1, CPM, BST1, NCAPG, TEX14, SGCD, ZFAT, SESTD1, KLF10, ANXA3, RGS1, CKB, CXXC5, SLC22A15, DENND1A, SLCO4C1, HLA-DOB, NMUR1, ZMIZ1, MARCKS, ESM1, CREB5, CDC42BPA, ANK3, CLEC7A, IL3RA, GMNN, UBASH3B, FCN1, P2RX1, GTSE1, FOSB, KIR3DL2, SUB1, FGF18, LINGO2, SDK2, SLC24A4, KCNK10, LYL1, ST8SIA6, SOX5, IL32, POLQ, GAPT, HIF1A, ITGB1, LRP1, JCHAIN, ARHGAP24, TRIB1, CCNA2, IFITM2, AQP10, GPR183, VSTM2B, EPHB1, CLEC4A, SAMD4A, S100A12, S100B, TBL1X, PRKCA, CEP112, CTTN, PPP1R14B, IER3, APBA1, FKBP5, CD19, UTS2, CD68, AARD, WWOX, RPL22L1, LGALS9, SIGLEC10, ZNF106, NFIA, GNG4, JAK2, PSTPIP2, TSPO, IFNG, ZNF80, TEX48, KLRC3, MEF2C, INPP5A, RCAN3, DDIT4, ZNF521, POU2AF1, CPNE5, IL2RA, CD4, PF4, RNF144B, CD14, PRKN, NAMPT, MS4A4A, UST, IRF7, UBE2T, PBX1, IFIT2, KIF11, ADGRB3, CTSH, BRIP1, CD8A, ESR1, KLRF1, ASPM, ARSJ, PGRMC1, NCF2, XCL1, ADAM28, IFITM1, ANTXR2, ICAM1, BACE2, TMTC2, ITM2A, EPHX4, ARMH1, KIF23, CDCA3, EIF5AL1, SELENOP, PARD3B, PRDX1, ADAM12, TLR4, CYP1B1, DEPDC1B, KIF4A, SMIM5, SEMA3A, NRG1, GNG11, PAWR, SRGAP1, RANBP1, BUB1, SH3BP2, CHSY3, PKIG, TROAP, ITGB2, TNFRSF13C, GNS, EMP3, AP1S2, WDFY2, GP9, CST3, HBB, EOMES, AOAH, PCLAF, CENPE, MSR1, PPP1R36, CCL3, SH3RF3, HLA-DRB5, PLPP3, PGM5, HDAC9, HMGB3, ADGRE1, HMOX1, IFIT3, SIGLEC7, KLRD1, TYMP, LILRB2, STXBP2, EGR2, IL17C, AP1S3, PCYT1B, BLVRB, RFX4, DAB2, BACH1, IER2, JSRP1, ACER3, CHST2, MAPKAPK3, FCER1G, MYL9, DENND5A, NCR3, PDE3B, NPHS1, FXYD2, EPS8, MAF, SLC43A2, LDB2, IMMP2L, TOX2, CUX1, KIF2C, ARPC2, FCAR, TUBB1, GCA, KLRB1, GRIP1, KIR2DL3, HMGB1, IRS2, FCRL2, NYAP2, HBG2, GPBAR1, ID1, PCBP3, EEF2, RCOR1, MT-ND1, ETV5, CALM1, CCBE1, ATP8B4, ESAM, CR1, TXN, DTNA, PTK2, TLR2, VCAN, HES4, C19orf84, PRICKLE1, VMP1, MGAT4C, CLVS1, AKAP6, WDFY3, ANK2, STX7, HLA-DQA1, CD3D, MGLL, FNIP2, CCL4, NAALADL2, GNLY, EDA, TNFRSF21, PPBP, PPIB, CD74, TYMS, PTPRS, NAIP, NLRP3, NEXMIF, CLIP2, SLC1A7, LY86, CRTAP, BANK1, SORT1, CHAD, C5AR1, CSTB, SLC7A7, NAAA, DOCK5, ARID3A, RNASE6, ACRBP, TNIP3, VIM, CDC20, CLDN4, LGR4, HLA-DPB1, MYOM2, ASCL2, KIR2DL4, IL2RB, PILRA, SIPA1L3, CX3CR1, MACC1, ABCA1, AKAP19, LRTM3, STMN1, TOP2A, PTPRE, TXNIP, CTSW, SNX8, AGAP1, GEN1, SLC13A4, SLC4A4, CCL5, GAPDH, SYT1, ZBTB16, GINS2, MAD2L1, TIGIT, C1orf162, CD83, KLRC4, ANPEP, CMTM5, TEX9, C19orf38, GZMM, CCR1, PRKCE, MYL6, MN1, AGBL4, DLG2, PCDH9, LARGE1, KAZN, VMO1, SIPA1L1, HLA-DPA1, SPON2, CAPG, PPM1F, MAML3, SLC11A1, SPRED1, GNG7, CENPA, PRKD1, HVCN1, CARD16, C9orf72, ME1, SERPINA1, PLEK, CDCA5, RILPL2, CACNA1B, SLC2A9, SMCO4, PASK, SMIM24, GPM6A, PLXNA4, DDIT4L, MED13L, TMEM40, TRPA1, DST, GSTP1, FPR1, ADGRG3, HACD1, CERS6, MYO1E, IL22RA1, RNF157, CDC6, IKZF2, FKBP1A, CD36, TNFAIP2, TP63, ALOX5AP, FCRL5, LRP1B, EBF3, PHEX, CYBA, MOB3B, UBE2C, CLEC1B, TIAM1, ST8SIA1, CLMN, SNED1, STPG2, PDLIM1, F2R, JUNB, KCNQ5, ABCB1, KLF4, GRN, SARAF, SNX22, PRELID1, QKI, IL18RAP, GADD45G, ISG15, DPH6, NFE2, GLUL, CYTL1, CMC1, CLSPN, DIAPH3, ZFHX3, ZWINT, GGA2, ETV6, GAB2, ETS2, NRGN, NFATC1, FBP1, TBC1D9, IGSF6, PYCARD, CD22, MAP3K8, MRC1, PPP1R15A, HLA-DMA, FGD4, LRMDA, ZC3H12B, TGFBR3, IL17RA, VSIR, LRRC26, ATP2B1, PLAGL1, MAP3K1, OSBPL10, UBE2D1, KIF13A, MPP1, SYCP2L, MATK, ANKRD9, ZNF385A, EVI2A, BCL2, TAGLN2, BICC1, FRMPD3, IRF8, PPM1L, SOX4, CADM1, BIRC5, GAB1, PLAUR, PDE4D, PLXNB2, SLC31A2, NIBAN3, ZC4H2, MGST1, MBOAT2, HLA-DQB1, LDHA, PAG1, KCNK7, SPC24, PLK1, ABLIM1, NCALD, NPM1, CLIC2, CD93, CA3, FCGR3A, BCL7A, NOSIP, CSF2RA, GIMAP7, DAPK1, C5AR2, GALNTL6, C12orf75, HOXA9, NPIPB6, APP, DSE, L3MBTL4, NRXN1, PCDHGB6, DNAJC5B, RASGRF2, MS4A4E, CNTNAP2, LACTB, IFI44L, CHODL, DOCK3, SLC4A10, TALDO1, ATG7, CDK14, TENT5C, MB21D2, BEX3, PELI1, CARMIL1, CRIP2, CENPU, RGS10, LRRFIP1, SLCO4A1, SLC6A13, PDZK1IP1, FANK1, C1orf54, SIRPB1, IL12RB2, GALNT14, FLVCR2, RBP7, B3GNT7, CSGALNACT1, S100Z, FGD2, CLEC10A, LIMK2, APBA2, PTPRM, COL4A3, MS4A1, COL6A2, MT2A, SGK1, MT1E, SPOCK3, KLRC2, TTC38, CORO1C, UHRF1, SPTSSB, NUSAP1, HAVCR2, CRISPLD2, HMGN2, DYSF, GADD45B, PCNA, SMPD3, CA2, ARPC1B, LMNA, CD99, ZFP36L1, ATF3, HMGA1, KNL1, IRF4, CD1C, AIRE, DUT, FRY, SWAP70, RHOB, CD27, YWHAH, MEGF9, TKT, GBP1, LDLRAD4, INSL6, BCAS1, ADAMTS17, CD79A, MAP2, GREM2, NCAM1, NIBAN1, JAML, PIP5K1B, ZP3, PTGER3, CKAP2L, SAT1, ARPC3, ABCA6, SLC24A3, ATP6V1A, NR4A1, CHST15, PPP1R9A, FILIP1L, KLRC1, TRPS1, IFNGR2, CISH, KIF15, TMTC1, NTM, CHI3L2, NFKBIZ, CUX2, SYNGR1, HINT1, RAD51AP1, LCP1, TUBA1B, GSTO1, MAP3K7CL, AREG, ASAP1, FLT3, CCNG2, SBF2, PTPRG, CFD, TREML1, EPB41L2, FOXP3, IFITM3, ANKRD7, TOX, LRRC25, PRDM5, SLC25A6, ENTPD1, MEIS1, S1PR5, SGO1, NCOR2, AQP3, UBE2S, SUGCT, CRTAM, ACY3, TYROBP, FCRL6, EMILIN2, APMAP, BCL2A1, EEF1B2, RNF24, DPYD, NEDD4L, CMSS1, SETBP1, TCERG1L, GAS7, TNFSF13B, TF, XCL2, SH2D1B, SPEF1, F5, ILDR2, FKBP11, PLCB1, IL7R, SORCS3, MMD, BASP1, HBA1, YBX1, CD8B, ACSL1, IRAK3, IFI6, CD300E, ANXA1, SLC14A1, CTSL, PCSK1N, PRAM1, CD3G, ISG20, PRSS23, CTSD, MXD1, PABPC1, LILRB1, EPHB6, GHSR, GZMK, BNC2, CCSER1, RGS2, MELK, KLHL4, LCN8, COCH, TSC22D1, CEBPD, TKTL1, DOCK4, SAMSN1, CD33, FYB1, CD247, PHACTR2, UGCG, SH2D2A, SPI1, COTL1, CLEC12A, IL2RG, TET2, LRP12, LRRK2, MCL1, TIMP1, SESN3, PRKCH, CPPED1, DNAH8, RPS4Y1, HMMR, NAP1L1, RORA, VAMP5, ZNF804A, GPC4, ETS1, KIF26B, C9orf152, SYT16, CDKN1A, APOBEC3A, RNLS, CAMK2D, EFHD2, MYO3B, PKM, S100A8, SNX30, TAFA1, LGALSL, ID2, ZNF438, RASSF4, EVI5, NPR3, ZMYND10, ERICH3, ALDH2, DNM3, ANO6, IL1B, RUBCNL, CENPW, UBE2E2, DLGAP1, CA1, TBX1, DSCC1, TBX21, CSF3R, KCTD12, PAM, LIMCH1, TIMP2, CALR, PLSCR1, PRDM16, ZNF683, RGL1, SLC25A37, CRIP1, LILRA2, ITGA9, CD55, CTSS, WDFY4, LAYN, IL6R, CMIP, RHOC, KIR2DL1, KCNK6, EPSTI1, CSTA, CDC42EP3, CAVIN2, DENND5B, CD86, NCOA3, RAB31, TTN, ZFAND5, CKS1B, DISC1, NRCAM, GRK3, BIK, RAC1, A2M, C1QB, TMEM17, CD200, S100A11, NLGN4X, MED12L, SEC14L3, CDCA8, RPL23, HERPUD1, CENPP, CLIC1, SLC25A5, HLA-DQA2, FHIT, MAL, TCF7L2, SPRY1, FGD1, DUSP6, FOXO3, P2RY14, LEF1, IL7, PPM1E, TNFAIP6, PRSS57, RETREG1, HLA-DRA, SEL1L3, DIAPH2, TPTE2, SERPINF1, CTNND1, CD160, OSBP2, AQP9, RAMP1, MBNL1, DPYSL2, BID, FAM110C, AUTS2, GLI3, HLA-DMB, CYP46A1, RAD51, CD79B, LRRC4C, CLIC3, RIN2, SULF2, MYO1F, HEY2, LAIR2, MAP3K20, BACH2, MCEMP1, KLF6, CDC25C, CCR2, CSF1R, BIRC3, CLCN4, ASGR1, PRAG1, NEIL1, OAZ1, HBQ1, MX1, TMEM170B, PYHIN1, IGFBP7, SH2B3, ROR1, EPB41L4A, TNFAIP3, PGD, CLNK, LDHB, THBS1, HTR7, ZMAT4, MEIKIN, LYZ, FOXD1, ITGAM, TPRG1, E2F2, CYBB, ALAS2, PDE4B, CEP78, IFI27, SLC40A1, RPLP0, AKR1C3, NEXN, TLE5, HSPA5, CD7, STK3, SLC25A39, PPA1, L1TD1, ANXA2, ICOS, CDKN1C, FUT7, ACTG1, TPD52L1, INPP4B, SHCBP1, RRM2, JUN, ITM2C, RNF130, COL19A1, FCGR3B, RORB, AXL, CHN1, ZNF704, MEF2A, PATJ, RPSA, HEMGN, CCL4L2, IRF1, SPECC1, OGFRL1, MMRN2, PTGDR, ZNF703, DGKG, CTLA4, CCNB1, KLF2, COLQ, HSPD1, LTB, PIF1, FANCC, SMC2, ARHGEF28, CARD11, PLCL1, DLEU7, FRMD3, SERINC5, PSAP, TSHZ2, S100A10, EXT1, SCD5, CXCL8, CLU, HBZ, ACOT6, ZNF331, P2RY13, EEF1G, ITSN1, CES1, DUSP4, PTTG1, KRT86, KIF21A, HBA2, P2RX5, TUBB, RGCC, CXCR3, CKS2, AGFG1, STRBP, S100A9, RGS18, LCN2, TREM1, FGR, JAM3, NUP214, BRI3, CTSB, MYL12A, CSNK2A3, PTAFR, NCF1, HSP90AB1, SYNM, SSR4, STIL, ADK, MYC, PLXNC1, KIFC1, SASH1, RUNX2, PLBD1, SYK, DKK2, STX11, DTL, MYBL2, CYSLTR1, NPW, JARID2, RUSC2, MPEG1, SAXO2, GLCCI1, SPARC, EMID1, UBE2J1, CDT1, HSPA8, SNX9, RNASET2, LYAR, NPC2, MYO1D, F13A1, RAC2, TNFSF10, IGF2BP2, SKA1, LRRN2, TGFBI, LPCAT2, NCOA4, CDCA7, FGL2, HIPK4, HLA-DRB1, C1orf21, RSPO2, PAX5, ARHGAP26, BCL11A, SECTM1, HOPX, DHFR, AFF3, ALCAM, HOXA7, GNAQ, FCHSD2, CDHR4, INSR, SHTN1, PRF1, KHDRBS2, NCS1, ARHGEF40, PDE7B, CD302, MCC, LSP1, TUBB4B, GLT1D1, TM4SF19, PCSK5, RBBP8, NR4A2, SH3RF2, LAG3, AHR, KYNU, MAP1A, ADAM19, MCM2, ATP11A, LILRB3, SELL, ADGRE2, LTA4H, TAFA2, BLNK, ACTN1, MYADM
Column: mmc3.xlsx-14-CD16NKcells_vsSCs-Unnamed_1

Genes (1283): TALDO1, LMNA, GAB2, DAB1, MGAM, ATG7, CEP55, NAAA, PPM1F, SUGCT, CA2, DYTN, ADIRF, PRSS23, SH3BGRL3, JARID2, ZNF80, IFITM3, ARRB1, SLC25A5, IL6R, KCNK13, LGALS1, IRF4, LDLRAD4, KCNE4, MAP3K20, HSP90B1, TMTC1, ATP8B4, INSL6, PDE4B, GAPT, SOX5, CMTM8, LAG3, MACC1, ZFHX3, IGF2BP2, OLR1, ZNF385A, PPP1R14B, TKTL1, RBFOX2, DACH1, PPBP, FCER2, P2RX5, MOB3B, TNIP3, KLF10, CCBE1, HMMR, F5, SLC4A1, PLXNC1, CFD, SCGB3A1, CD160, MAML3, TNFSF10, RAB27B, KIF20A, UBE2S, BATF3, CNTNAP2, GADD45G, MAP2, CLEC10A, SASH1, FCGR3A, SAXO2, NCOA4, MYO1B, IKZF2, UHRF1, SPOCK3, PLA2G4A, FAM131C, ZSWIM6, GLCCI1, SLC14A1, VNN1, UGCG, SORBS2, HAVCR2, FKBP1A, DYSF, PRKCH, CD19, HRH2, OSCAR, FRMPD3, PRDX1, RTN3, NAIP, PIF1, CISH, MAP3K1, EPB41L2, PGD, COL19A1, GPC6, CTBP2, SAMHD1, FLT3, CST7, TGFBR3, IRAK3, PHACTR1, EPS8, ANXA2, NRP1, GPBAR1, ABLIM1, PLCL1, CD8B, ARHGEF28, ENTPD1, FNDC3B, NAPSA, ASCL2, GMNN, KIR3DL2, RPL23, GIMAP7, LDB2, AXL, LCN2, TSPO, LILRA5, TRIB1, HBG1, FOXO3, DNAJB1, HDC, SEC11C, GINS2, NFIA, MAPKAPK3, FOLR3, ESCO2, RPL22L1, ICOS, CADM1, PDE7B, RNASE2, AOAH, PHEX, SYNM, CCR2, PTGS2, PBK, CAVIN2, HBQ1, POLQ, LST1, NELL2, NUSAP1, LY86, SLC35F3, CLDN5, CALR, CD96, IL2RB, CD27, CENPE, LRP1B, BCL6, SETBP1, SPON2, ITGB2, CDA, CTSW, KLHL14, JUN, TNFSF13B, NTNG1, TTC28, DSCC1, PGRMC1, HLA-DPA1, LTB, RBFOX3, SPRY1, CALHM6, AGAP1, HACD1, CDCA2, CERS6, CMSS1, PZP, CST3, PRKCE, CD69, TET2, PLXNB2, TMEM170B, RNASEK, SLC22A31, S100B, CDKN3, CEP78, SLCO4C1, GZMH, FAM20A, LYN, HLA-DMB, GP9, RANBP1, NCALD, NCAPG, FKBP11, GRIK4, CD79A, ARPC1B, CES1, AKAP6, SERPINE1, MSR1, GADD45A, S100Z, STX7, UBE2T, NFATC1, BST1, PTGDR, MMD, CD14, ESAM, DPYSL2, CDO1, FCN1, CMIP, TLR4, EREG, S100A9, PLEKHO1, FCAR, SLC44A1, SMC2, RNF24, DENND5A, IFIT3, ADAM19, PCSK5, TP63, PCDH9, ETV6, CLDN4, MAGI2, TRPA1, ADGRA3, WWOX, SNX22, C19orf38, AREG, LGALS2, PAX2, EVI2A, PAK1, G0S2, IGSF6, VMO1, LRRC25, CD163, HMGB3, KIF2C, IER3, CTSS, KIR2DL1, KIR2DL3, DTNA, GLT1D1, STEAP4, KIRREL3, ASGR2, RBM20, CD22, CX3CR1, MBOAT7, ADTRP, SEMA3A, IFI30, CSTB, RHOBTB3, KLRC1, CHODL, MYOM2, CHST2, DMD, SRGAP1, SAT1, RASSF2, SYCP2L, SELENOP, GAB1, KCNK7, LAIR2, KIFC3, HPGD, TNFAIP2, C1orf162, RTKN2, CTSZ, TNFRSF4, SLC22A15, SLC29A4, TNFAIP3, MEIKIN, EMID1, TAFA2, RASAL2, SYTL2, ANKRD30B, PLEKHG1, P2RX1, AKAP19, C1orf21, MBNL1, CD3G, UBE2D1, TNFRSF13C, CD4, CD99, DERL3, STX11, FNIP2, ITGB1, FMN1, SCIMP, DHFR, GSTP1, IFI27, CRIP2, HSPA5, TUBB1, LILRB4, TCL1A, CXCR6, ISG15, ARL4C, SKA1, CA3, TMTC2, AFF3, SUB1, MEF2C, MT2A, LGR4, ADGRG3, SPC25, PECAM1, MGLL, FBP1, PVALB, PILRA, PCBP3, FCRL2, CXXC5, SCN1B, ARHGAP26, ZNF106, MYC, ANKS1B, ANXA3, NT5C3A, NRG1, NCF2, SCLT1, CDC42BPA, ICAM1, RBP7, PTAFR, LMO2, RXRA, ARMC7, MARCKS, C9orf57, ALCAM, FAM110C, LRMDA, PCDHB9, C12orf75, PLEK, GADD45B, CTSD, FAAH2, DOK3, LPCAT2, PTTG1, BID, UTS2, BEX3, ATP2B1, CD1C, TOX2, CD300LF, CPNE8, RPS20, FRY, MCM4, CD72, MYO1F, DPH6, GNB4, NEFL, KIF15, GAPDH, CLMN, ID1, SULT1A1, OSBPL10, ANPEP, HNMT, SMOC2, TREML1, CCNB1, EVI5, HMGA1, KYNU, SLC4A4, SMPD3, LILRA2, FBXO43, NFKBIA, DDIT4, CCNA2, FN1, GNG11, TNFRSF1B, PYHIN1, TRAT1, HCK, DTL, OAZ1, PEG10, SH3BP2, MAP7D2, DLGAP1, PLSCR1, KIF14, IL17C, RNF144B, MN1, APOO, FCRL6, RALGPS2, RGS18, SAMD3, RASL11B, TPRG1, FLVCR2, PIP5K1B, CD86, UBE2E2, RUSC2, CNFN, MAL, SMIM5, TCERG1L, ADAP2, JSRP1, CPNE5, BCAS1, RNASET2, HIF1A, PID1, NME1, LILRB2, TYROBP, SLC24A3, CPED1, DRD3, LRRFIP1, AQP3, SLC1A7, FCRL1, TXN, TPD52, CCL4, MSANTD1, MCEMP1, CFP, DNAH8, APOBEC3A, MYL4, KIF11, CCL5, NCOR2, KCNJ10, TIGIT, TIAM1, SH2D1B, TLR2, APLP2, KLRD1, TIMP1, SPC24, CRISPLD2, RRM2, RETREG1, CTNND1, E2F2, RNF157, MCM2, CD24, COBLL1, SYT16, PLD4, RASD1, PARD3B, PADI4, SIGLEC7, DLEU7, RGL1, ZFP36L1, SGMS2, MB21D2, HLA-DQB1, GRM4, CRTAM, BACE2, TPTE2, CSTA, NR4A2, ETS1, FGD2, PPP2R2B, PTGDS, ACY3, CPA5, MXD1, MELK, ABCA6, RCOR1, CD55, PCYT1B, CDS1, TRPS1, EPHB6, PPIB, IER2, PCNA, NCOA3, PDGFA, TBX1, LCN8, KIF13A, TPX2, BUB1B, APP, S100P, RAC1, CLU, CD28, IDO1, LTA4H, C9orf72, GALNT14, CCR6, PPP1R9A, TOP2A, KIF21A, CUX1, CDKN1C, RGS7, KIFC1, SESN3, CKB, DNAJC5B, NCAM2, JADE3, IRS2, LGALS9, GRIP1, RBM47, GSTO1, TYMS, KLRK1, SCD5, BAZ2B, TBX21, CATSPERQ, IFNG, YBX1, FOXJ1, CD40, DIAPH2, CTSB, CEBPD, NPHS1, L1TD1, BLNK, CHL1, FCRLA, P2RY14, NUF2, HLA-DQA1, STMN1, SPI1, AIM2, ELFN2, PKIB, HSPD1, DNM3, MCL1, CENPP, FCER1G, ADGRE1, EPHX4, CKS1B, GPR183, PTGIR, CD7, MTSS1, LYL1, FUT7, GBP1, MYADM, NCF1, KANK1, GRK3, CCDC50, SGK1, GABARAP, MS4A4E, SH2D2A, HPGDS, CD300E, TFPI2, SSR4, CARD16, EGR2, NCR1, NEK2, ESM1, TREM1, TBL1X, TBC1D9, EPB41L3, CTLA4, ETS2, PRDM5, GRN, COXFA4L3, PDE3A, TAGLN2, TUBA1A, LEF1, NCR3, RASSF6, GAS7, FCRL3, TK1, NRCAM, PLPP3, SHTN1, ADGRB3, TKT, KCNH8, SIRPA, KRT1, APMAP, TGFBI, RUBCNL, SGO1, CHN1, PLK1, PDE3B, CACNA2D3, ZBTB16, LARGE1, NEIL1, GPM6A, GZMA, TUBB, PDLIM1, TNFRSF17, CD34, ILDR2, LDHA, TRIM58, SWAP70, LINGO2, TROAP, GNS, CLSPN, ABTB2, NPW, SLC43A2, KLRC2, AK5, BANK1, TTLL10, LGALS3, LIMK2, NPIPA3, ANXA1, GLI3, MT-ND6, BLK, KHDRBS2, CEBPB, CTTN, TPD52L1, PPM1L, FOXD1, DNMBP, SEC14L3, BCL2A1, STAT4, SDK2, FCGR2A, AKR1C3, PPARG, SPTSSB, HLA-DQA2, APBA1, FKBP5, PRKN, IFIT2, HLA-DRA, GNG7, EAF2, XCL2, ISG20, BIK, KIR2DL4, COCH, PRF1, FGF18, PAM, ST6GALNAC3, E2F1, DLG2, CTSL, MS4A4A, TAFA1, RBBP8, RCAN3, OSBPL6, ATP6V1A, NMUR1, AHR, BTG1, SELL, SIGLEC10, CYBB, WDFY2, GCA, B3GNT7, RANBP17, C1QA, ITGA2B, SOCS3, CLEC1B, CTSH, BLVRB, CENPM, PCLAF, TSHR, MCTP1, RHOC, ZFAND5, ACVR2A, NHSL1, SULF2, MICAL2, S100A8, BRIP1, CAV1, ZNF331, CD79B, SHCBP1, IL13RA1, NAMPT, TBC1D8, CD3D, INPP5A, ABCB9, AUTS2, SMC6, DTHD1, KCNQ5, MCM7, NID1, ME1, PYCARD, DGKG, AURKA, DUOXA1, FOXP3, CCR1, IL17RA, BNC2, MAP1A, MME, FOSB, AIF1, C1orf54, CORO1C, CLIP2, RGS13, UBE2R2, DOCK4, ENKUR, SNTG2, ARPC2, PKIG, SLCO3A1, THBS1, TPM2, NEGR1, FMNL2, DAB2IP, EPHB1, PTPRCAP, CDC6, RAB11FIP1, NIBAN3, KIF26A, ATF5, TIMP2, ACER3, PLCB1, GLDC, FGD4, EIF5AL1, GMPR, BICC1, ARID5B, MGST1, PRELID1, NR4A1, PRAM1, ACOT6, L3MBTL4, MAFB, SLC7A7, DSCAML1, IL18RAP, MED12L, DUT, SYT1, NAALADL2, PTK2, MS4A6A, LILRB1, TSHZ2, RGS1, TTYH3, ADAM23, DSE, PAPSS2, GZMM, MSLN, PNOC, GALNTL6, SPINK2, CUX2, UBE2J1, SH3PXD2B, ADGRE2, HLA-DOB, FRMD4B, COL6A2, CNRIP1, MEIS1, KAZN, VSIR, NOVA1, DIAPH3, PTPN13, ITM2C, GASK1B, MYO1E, EHD2, SMC4, CLC, SYNGR1, SELP, MCTP2, KIR3DL1, SPRED1, CDCA7, DOCK3, AHNAK, DUSP4, PELI1, TMEM176A, CYSLTR1, TOX, TIMD4, IFI44L, BIRC3, RFX4, TBXAS1, ASAP1, LRRK2, NETO1, ITGAX, LACTB, MRLN, CDK1, LILRA6, KLHL4, GZMB, NEFM, MYO1D, IRF1, ALOX5AP, KNL1, SDK1, GPR155, NUMB, TSPAN13, TUBB4B, JAZF1, IFI6, RHEX, ANK2, RAB32, JDP2, ST8SIA6, CPM, LILRA4, RASGEF1B, STXBP2, ATF3, GNGT1, FABP5, LGALSL, ADAMTS17, CSNK2A3, MPP1, RAD51AP1, RUNX2, TLE1, BFSP2, EMILIN2, MAP3K7CL, DUSP1, JUND, CAMK2D, PLAC8, PCDHGA7, F2R, SERPINA1, PDGFD, SLC2A3, HBZ, PF4, ZNF704, HMOX1, BRI3, PLXDC2, MZB1, STARD13, CKAP4, BCL11A, CD8A, SLC4A10, NEXN, CXCL8, AP1S3, WDFY3, LSP1, ITSN1, PELI2, PPP4R4, FANK1, SKA3, INSR, CCL4L2, CDK14, ACTN1, ZNF703, SH3RF3, PLAGL1, SLC7A11, IL2RA, FGL2, ASAH1, LCP1, CAMK4, ALOX5, SOX4, MAP3K8, LAP3, AURKB, VAMP5, ARHGAP24, RAMP1, ITGA9, RAC2, CSF3R, LRRIQ1, ERICH3, CDR2L, RGS10, SLC31A2, ADGRG1, RP1L1, ZWINT, ARHGEF40, TCF7L2, IFITM1, DAAM1, CLEC7A, HLA-DMA, E2F5, AP1S2, ADM, SERINC5, CD93, WWC2, NRXN1, TCF4, SLC24A4, SLC13A4, PPP1R36, PALD1, GNLY, CACNB4, SLC2A5, EGR1, FGR, HEY2, GLUL, GPAT3, NACC2, SIRPB1, SPOCK1, SERPINF1, RETN, ADAM28, CENPU, CDCA8, ROR2, RPS4Y1, TNFRSF18, FCRL5, BTG2, SPARC, CXCR3, HOPX, EPB41L4A, KIF4A, LRTM3, DPYD, CREG1, SLCO4A1, PTPRG, ST8SIA1, NFKBIZ, KLRG1, TEX9, TEX14, PPP1R14A, PPP1R15A, FHIT, CAMK1, PRAG1, PCSK1N, PARM1, CKS2, BOK, TM4SF19, TENT5C, CPA6, PACRG, MPEG1, EDA, EFNA5, RORB, ZC3H12B, BEX1, KLF6, PTPRE, CENPA, GZMK, OGFRL1, PLXNA4, CAPG, C8G, IFNGR2, SCN9A, CCNG2, TMEM17, DENND5B, BMP6, ANTXR2, PACSIN1, TUBA1B, CSF1R, NRGN, SNCA, CCR10, CLEC4E, IL17RB, GCM1, CATSPER1, MT-ND2, SAMD4A, RHOB, RASSF4, RFX2, SGCD, MX1, JAML, S1PR5, ROR1, APBA2, IFIT1, NCAM1, SHROOM3, DEPDC1B, HIP1, EMP3, HERPUD1, DST, KLRC3, CREB5, ZP3, OXTR, RNASE6, MT-ATP6, ACP5, CLIC2, MCC, CYFIP1, POU2F2, QPCT, ID2, TFEC, CARMIL1, MNDA, RHOXF1, IGFBP7, EPSTI1, C19orf33, HIPK4, OSBPL11, HES4, MYBL1, SNX9, SNX8, ACRBP, HVCN1, PKM, ACTG1, TENT5A, HDAC9, PTMS, MERTK, CMTM5, THEMIS, PPM1E, KDM1B, EBF1, NIBAN1, CSGALNACT1, MYO3B, CDKN1A, KCTD12, LILRB3, MEF2A, TTN, GLRA3, LYZ, IL26, BCL7A, SPECC1, TNFRSF13B, KCNK6, MAGI3, STIL, UST, SLC25A39, PASK, SYTL5, SAMD12, GTSE1, CPPED1, RUFY1, EMP1, IL10, ASPM, BASP1, SYN3, RNF212B, FAM111B, HLA-DRB5, CLIC3, CLNK, ALAS2, SMCO4, CHAD, SLC8A1, SLC25A37, CDCA5, COLQ, SLC6A13, HLA-DRB1, CACNA1B, GREM2, HJURP, MS4A7, SECTM1, PAX5, LRP12, TMEM163, ORC6, NYAP2, TSC22D3, CCR7, ZC4H2, ZMYND10, ZFP36, SYK, CENPF, CD36, NPC2, RBPJ, RGS2, ID3, IL12RB2, LY96, PSAP, LYAR, HBA1, CCSER1, SPTLC2, MS4A1, DDIT4L, RASGRP3, KCNK10, KLRC4, THRB, YBX3, MCM10, LRRN2, VMP1, FGD1, TMEM74B, TMEM178B, ARHGAP42, MBOAT2, CD70, PPA1, A2M, IRF7, ARPC3, MATK, CD9, ARMH1, ZNF804A, CD200, CDC42EP3, CSF2RA, STAT1, RNLS, WDFY4, CD44, FCGRT, MT1E, ADAM12, CKAP2L, ZYX, DOCK5, SORCS3, TCF7, ZNRF3, ABCC3, PSTPIP2, NKG7, EXT1, RILPL2, LRRD1, CLVS1, TYMP, YWHAH
Column: mmc3.xlsx-15-TcmNaivecytotox_vsNotSCs-Unnamed_1

Paper: PMC12629823 (part 5 of 10)
